Gene lists read by software from the paper's tables and supplementary files (Rummagene). Names were converted to human gene symbols, whatever the organism studied; row order is not kept.

Genes (17): APOD CGB1 CGB5 CPNE8 FRMD7 GABRG1 GPX3 MAGED4B NRP1 PCDHB5 PRR20A PRTG SERPINE1 SLC22A16 SLC7A2 TBX22 ZNF804B
Column: medscimonit-25-6213.nxml--Genes
Caption: Genes that were associated with the overall survival of patients with gastric cancer patientsFLJ16779FRMD7CPNE8APODPRR20ALOC113230NRP1MAGED4BSLC22A16ZNF804BGABRG1TBX22PRTGSLC7A2CGB5CGB1SERPINE1PCDHB5GPX3

Paper: PMC6713029
